Source: Rummagene, which extracts columns of genes from supplementary tables. Genes are given as human symbols even where the study used another organism, and not in the table's order.

Genes (34): IL4 VCAM1 APOE PTGS2 STAT3 LEP TP53 CASP3 CAT EGF AKT1 IL1B TNF PPARG ICAM1 MMP9 IFNG MAPK3 CTNNB1 ESR1 SRC CCL2 NOS3 JUN IL10 CXCL8 HIF1A SIRT1 VEGFA ACTB EGFR INS IL6 TLR4
Column: 13020_2022_658_MOESM1_ESM.docx-0-Name; 13020_2022_658_MOESM1_ESM.docx-3-name
Caption: pathways of TSMT via our network pharmacology tool, whose results are shown in Table **1**  Additional file 1: Table S1. Network topological analysis of 34 core therapeutic targets in PPI network. Table S2. TSMT improves TOP 10 GO categories of core targets of atherosclerosis. Table S3. TSMT alleviates TOP 20 KEGG pathway of core targets of atherosclerosis. Table S4. Crucial anti-AS ingredients were selected as candidate active compounds in TSMT. Table S5. Methodological investigation results of the content determination method of TSMT. Table S6. Similarity evaluation results of HPLC fingerprint of nine batches of S1-S9 in TSMT

Paper: PMC9438231
